Source: Rummagene, which extracts columns of genes from supplementary tables. Genes are given as human symbols even where the study used another organism, and not in the table's order.

Genes (22): CNN2, VAPB, TMEM181, DHX34, ECPAS, PPP1CB, PIP5K1C, EPHB4, TBCD, CAMSAP1, RELL1, FKBP8, UIMC1, SDHAF2, CCNB1, ARID1B, FCHO2, PLPBP, PTK2, MBOAT2, EZH2, SLC22A23
Column: ijms-24-03822.nxml--Host_Gene_of_circRNA
Caption: As listed in **Table 1**  Performance of the cRNAsp12 modelSHAPE-RNAfold 1CAMSAP1CCNB1EPHB4EZH2FCHO2FGFR1-1PVT1RELL1SDHAF2TBCDUIMC1ARID1BCNN2DHX34FKBP8KIAA0368MBOAT2PIP5K1CPPP1CBPROSCPTK2SLC22A23SNHG4TMEM181VAPBAverage/Total

Paper: PMC9959564
